Gene lists read by software from the paper's tables and supplementary files (Rummagene). Names were converted to human gene symbols, whatever the organism studied; row order is not kept.

Genes (6): ALDH1A1, ALDH1A2, ALDH1A3, CD44, CXCR4, POU5F1
Column: bctt-14-211.nxml--Gene
Caption: negatively correlated with CD44, ALDH1A1, ALDH1A2, ALDH1A3, CXCR4 and POU5F1 in breast invasive carcinoma (**Table 2**)  Negative Correlation Between Expression of OVOL2 and Markers of BCSCsCD44ALDH1A1ALDH1A2ALDH1A3CXCR4POU5F1

Paper: PMC9391936
